Paper: PMC12772203
Gene lists read by software from the paper's tables and supplementary files (Rummagene). Names were converted to human gene symbols, whatever the organism studied; row order is not kept.

Column: pnas.2521979122.sapp.pdf-22-Gene
Genes (6): FDFT1, HMGCR, HMGCS1, LAMP1, NPC1, SQLE
